Paper: PMC3956470
Gene lists read by software from the paper's tables and supplementary files (Rummagene). Names were converted to human gene symbols, whatever the organism studied; row order is not kept.

Column: ci4005354_si_002.xlsx-Table_S1-gene_sysmbols_of_secondary_targets
Caption: ci4005354_si_002.xlsx
Genes (15): ABCB1 ABL1 ADORA1 ALDH5A1 ALOX15 APEX1 AURKA BCL2 CA2 CAPN1 CRABP2 GMNN NR3C1 PCNA UPP1

Column: ci4005354_si_002.xlsx-Table_S1-Unnamed_3
Caption: ci4005354_si_002.xlsx
Genes (14): ABCB1 ABHD5 ADORA2A ADRA2B AR AXL BCL2L1 CA2 CASK CMA1 HBB HDAC1 HPGD RECQL

Column: ci4005354_si_002.xlsx-Table_S1-Unnamed_4
Caption: ci4005354_si_002.xlsx
Genes (16): AAK1 ADORA1 ADORA3 ADRA2A ADRB3 BAX BAZ2B BLK CASP3 CFTR CTRB1 CYP1A2 ERBB2 MAOB NLRP1 NT5C2

Column: ci4005354_si_002.xlsx-Table_S1-Unnamed_5
Caption: ci4005354_si_002.xlsx
Genes (16): ABCB4 ADRA1D ADRA2B CA13 CASP6 CASP7 CBX1 CDK7 CRABP1 CTSB ESRRG FAAH FYN NT5E PTBP1 TBXAS1

Column: ci4005354_si_002.xlsx-Table_S1-Unnamed_6
Caption: ci4005354_si_002.xlsx
Genes (15): AACS ACYP1 ADRA2A ADRB2 CA14 CASP8 CHEK2 CTSG DRD1 DUSP1 GLS HNF4A LCK PIM1 TP53

Column: ci4005354_si_002.xlsx-Table_S1-Unnamed_7
Caption: ci4005354_si_002.xlsx
Genes (14): ACAA2 ADCYAP1R1 ADK ADRA2B AGTR1 APAF1 CA4 CEBPB CIT CTSL EHMT2 HTR2B NPY1R POLK

Column: ci4005354_si_002.xlsx-Table_S1-Unnamed_8
Caption: ci4005354_si_002.xlsx
Genes (16): ADCY2 ADRB1 AGPAT3 ALDH1A1 ATF3 CA5A CIDEA CSNK1D ELANE ESR1 FADD HRAS HTR2C KDM4A NR4A2 STK33

Column: ci4005354_si_002.xlsx-Table_S1-Unnamed_9
Caption: ci4005354_si_002.xlsx
Genes (16): ADRB3 AHR ALOX15 AURKA CA7 CPT1B CSNK1E ESRRA F12 GALR3 GAPDH IL6 MCL1 NR5A1 PTGS1 TOP1

Column: ci4005354_si_002.xlsx-Table_S1-Unnamed_10
Caption: ci4005354_si_002.xlsx
Genes (16): AK1 APLNR AR BAK1 CA9 DAPK3 ESRRB F2 FABP4 LMNB1 MDM2 MLLT3 MRGPRX1 NR5A2 SLC6A2 TOP2A

Column: ci4005354_si_002.xlsx-Table_S1-Unnamed_11
Caption: ci4005354_si_002.xlsx
Genes (16): AKT1 APAF1 APP ATXN2 BBC3 CYP2D6 DCLK3 ESRRG FABP7 MAP2K4 MPHOSPH8 MYC PLG PRKACB RARA UGT1A9

Column: ci4005354_si_002.xlsx-Table_S1-Unnamed_12
Caption: ci4005354_si_002.xlsx
Genes (15): ABCD2 ALDH6A1 ANAPC5 ATAD5 BAX BAZ2B BCL2 DMPK GAPDH HIF1A KAT2B MAP3K7 MTOR PRKACA RARB

Column: ci4005354_si_002.xlsx-Table_S1-Unnamed_13
Caption: ci4005354_si_002.xlsx
Genes (16): ACAD10 ALDH7A1 BCL2 BCL2L1 BDKRB2 CASP1 CBFB DRD1 EPHA1 HNF4A IRS2 MYC NFE2L2 RORA SLC5A7 SOS1

Column: ci4005354_si_002.xlsx-Table_S1-Unnamed_14
Caption: ci4005354_si_002.xlsx
Genes (15): ACADL ANAPC10 BIRC3 CASP10 CBR3 CBX1 CDC37 EPHA3 HTR2B MC4R MLYCD NFKB1 NPSR1 RORC STAT1

Column: ci4005354_si_002.xlsx-Table_S1-Unnamed_15
Caption: ci4005354_si_002.xlsx
Genes (14): ABCA5 ACADSB ANP32E BRCA1 CASP3 CBX1 CES1 CGREF1 EPHA5 KAT2A PCK1 PREPL PTGER2 ROS1

Column: ci4005354_si_002.xlsx-Table_S1-Unnamed_16
Caption: ci4005354_si_002.xlsx
Genes (14): AASDHPPT ABCB4 ACADVL APAF1 BUB1B CASP6 CCR2 CUL1 DRD1 EPHA6 MAPK1 PDE3B PTGES SOS1

Column: ci4005354_si_002.xlsx-Table_S1-Unnamed_17
Caption: ci4005354_si_002.xlsx
Genes (14): ABCC5 ABCC6 ACOX1 APP CASP7 CCNA2 CCR4 DRD2 EDARADD EPHA8 NFE2L2 PDK4 RORC STAT1

Column: ci4005354_si_002.xlsx-Table_S1-Unnamed_18
Caption: ci4005354_si_002.xlsx
Genes (13): ABCD3 ABCG1 ACOX2 ARHGDIA CASP8 CCNB1 CCR5 DRD3 EPHB1 FAF1 NR0B1 PKM SLC6A2

Column: ci4005354_si_002.xlsx-Table_S1-Unnamed_19
Caption: ci4005354_si_002.xlsx
Genes (13): ACAT2 ACOT1 ACSL5 ARHGEF2 CASP9 CCNB2 CCR6 DRD4 EPHB4 GADD45B NR1H2 PPARA SLC6A3

Column: ci4005354_si_002.xlsx-Table_S1-Unnamed_20
Caption: ci4005354_si_002.xlsx
Genes (12): ACSL3 ACSL6 ACTN1 ASPH CCNG1 CEBPB CHRM1 EBP EPHB6 GHR NR1H3 SLC6A4

Column: ci4005354_si_002.xlsx-Table_S1-Unnamed_21
Caption: ci4005354_si_002.xlsx
Genes (12): ACAA2 ACSL6 ADH1A ADPRS ATF7IP CCNG2 CXCR2 CYC1 EGFR ERBB2 HMOX1 NR1I2

Column: ci4005354_si_002.xlsx-Table_S1-Unnamed_22
Caption: ci4005354_si_002.xlsx
Genes (11): ACADSB ADH1B AFF3 ATP5PF CDK2 CXCR6 EHMT2 ERBB3 FADD HSF1 NR1I3

Column: ci4005354_si_002.xlsx-Table_S1-Unnamed_23
Caption: ci4005354_si_002.xlsx
Genes (12): ACTC1 ADH1C AGPAT2 AHNAK2 ATP5MG CDKN1A CYP1A2 ERBB2 ERBB4 GULP1 HSPA1A NR2C1

Column: ci4005354_si_002.xlsx-Table_S1-Unnamed_24
Caption: ci4005354_si_002.xlsx
Genes (12): ADAM10 ADH5 AKAP11 AKR1C1 ATP6V0E1 CDKN2C CYP2C19 ESR2 FGR HRAS HSPA1B NR2F6

Column: ci4005354_si_002.xlsx-Table_S1-Unnamed_25
Caption: ci4005354_si_002.xlsx
Genes (12): ADIRF AKR1C2 AKT2 ALCAM ATP6V1F CEBPB CYP2C9 FLT3 FYN HSP90AA1 IL6 NR3C2

Column: ci4005354_si_002.xlsx-Table_S1-Unnamed_26
Caption: ci4005354_si_002.xlsx
Genes (12): ADRB2 AKT1 ALDH1A1 ALG5 ATP8B1 CUL5 CYP3A4 FRK GMNN HSP90AB1 LMNB1 NR4A1

Column: ci4005354_si_002.xlsx-Table_S1-Unnamed_27
Caption: ci4005354_si_002.xlsx
Genes (12): AGT ALDH3A2 AMDHD2 AVEN BAD DDIT4 DRD1 GAK HRH2 IL18R1 MAP2K4 NR4A2

Column: ci4005354_si_002.xlsx-Table_S1-Unnamed_28
Caption: ci4005354_si_002.xlsx
Genes (11): AKT1 ANGPT1 APEX1 BCL2 DHFR DRD2 GMNN HTR2A IL1R1 MAPK1 NR5A1

Column: ci4005354_si_002.xlsx-Table_S1-Unnamed_29
Caption: ci4005354_si_002.xlsx
Genes (11): ANGPTL4 ATM BDNF CCL2 DIABLO DRD3 HCK HTR2B IL23A MEF2A NR5A2

Column: ci4005354_si_002.xlsx-Table_S1-Unnamed_30
Caption: ci4005354_si_002.xlsx
Genes (12): ANK3 ANKRD13C ATR BIN1 CCND1 DRD4 DUT HIPK4 HTR2C IL6 MYC NR6A1

Column: ci4005354_si_002.xlsx-Table_S1-Unnamed_31
Caption: ci4005354_si_002.xlsx
Genes (12): ANKRD22 ANXA7 ATRX BNIP3 CDS1 EGR1 EHMT2 HTR6 IRAK1 NFKB1 NFKBIA PPARD

Column: ci4005354_si_002.xlsx-Table_S1-Unnamed_32
Caption: ci4005354_si_002.xlsx
Genes (12): ANLN AP1S2 BAX BOK CIB1 EPAS1 GFER IRAK3 KAT2B KCNH2 PTGER2 SNCA

Column: ci4005354_si_002.xlsx-Table_S1-Unnamed_33
Caption: ci4005354_si_002.xlsx
Genes (11): APC BCL2L1 BSG CLDN7 FANCC GLS IRAK4 KCNQ1 PTPN13 RORA STIP1

Column: ci4005354_si_002.xlsx-Table_S1-Unnamed_34
Caption: ci4005354_si_002.xlsx
Genes (12): APOC1 ARHGEF1 BNIP3 BTF3 COL16A1 FAS GMNN KCNQ2 LCK RORB SOS1 TCEAL1

Column: ci4005354_si_002.xlsx-Table_S1-Unnamed_35
Caption: ci4005354_si_002.xlsx
Genes (12): APPL1 ARID3A BUB3 CAMK2B CTNNA1 FBXO5 HPGD KDM4A LTK RXRA STAT1 TCF4

Column: ci4005354_si_002.xlsx-Table_S1-Unnamed_36
Caption: ci4005354_si_002.xlsx
Genes (12): AQP5 ARL4A CAMK2G CASP1 CYP2J2 FDXR HSD17B10 LCK LYN RXRB STAT2 TCF7L2

Column: ci4005354_si_002.xlsx-Table_S1-Unnamed_37
Caption: ci4005354_si_002.xlsx
Genes (12): ARG1 ARL4D CASP4 CD36 CRIPTO DGAT1 HSP90AA1 ISG15 MAP2K5 MC3R RXRG STAT3

Column: ci4005354_si_002.xlsx-Table_S1-Unnamed_38
Caption: ci4005354_si_002.xlsx
Genes (12): ARMCX1 ARPC2 CASP6 CDC20 DHCR24 HDAC4 HTR1B MAP3K2 MC4R THRA TLR4 TP53

Column: ci4005354_si_002.xlsx-Table_S1-Unnamed_39
Caption: ci4005354_si_002.xlsx
Genes (11): ARPC1B ARPP19 CBFB CDC25A ECH1 HRAS HTR2B MAP3K3 MC5R USP1 VEGFB

Column: ci4005354_si_002.xlsx-Table_S1-Unnamed_40
Caption: ci4005354_si_002.xlsx
Genes (10): ASAP3 ASPN CCND1 CDC25B EGR1 HSPB8 HTR6 MAPK10 OPRD1 VDR

Column: ci4005354_si_002.xlsx-Table_S1-Unnamed_41
Caption: ci4005354_si_002.xlsx
Genes (10): ACTB ASPM ATP5F1C CCNE1 CDK4 FABP1 ID1 KDM4A MAPK4 OPRK1

Column: ci4005354_si_002.xlsx-Table_S1-Unnamed_42
Caption: ci4005354_si_002.xlsx
Genes (10): ACTR1A ATM ATP5PB CDC23 CDS1 FCGBP ID2 MAOA MAPK7 OPRM1

Column: ci4005354_si_002.xlsx-Table_S1-Unnamed_43
Caption: ci4005354_si_002.xlsx
Genes (10): ALOX5 ATP5MC3 ATP5MG CDC34 CEBPA FDFT1 ID3 MAPK3 MAPK9 PLD1

Column: ci4005354_si_002.xlsx-Table_S1-Unnamed_44
Caption: ci4005354_si_002.xlsx
Genes (10): ARHGEF2 ATP5PF ATP6V0B CDK16 CHEK2 GGT1 ISG15 MAPT MPHOSPH8 PLD2

Column: ci4005354_si_002.xlsx-Table_S1-Unnamed_45
Caption: ci4005354_si_002.xlsx
Genes (10): ATXN1 BCAT2 CDK2 CPT1C INTS13 JUN LOC102724197 MINK1 MTOR PPP3CA

Column: ci4005354_si_002.xlsx-Table_S1-Unnamed_46
Caption: ci4005354_si_002.xlsx
Genes (10): ATP2B4 AUTS2 BCKDHA CDK4 CPT2 GGTLC2 JUNB MKNK1 NLRP1 PTGS1

Column: ci4005354_si_002.xlsx-Table_S1-Unnamed_47
Caption: ci4005354_si_002.xlsx
Genes (10): AVPI1 BCL11A BOP1 CDKN1B CROT GMDS KDM5A MKNK2 NFKB1 SIGMAR1

Column: ci4005354_si_002.xlsx-Table_S1-Unnamed_48
Caption: ci4005354_si_002.xlsx
Genes (10): AZI2 BCL6 BTBD3 CDKN2C CSF1 GSK3B KLF4 MYLK2 NOD2 SLC6A2

Column: ci4005354_si_002.xlsx-Table_S1-Unnamed_49
Caption: ci4005354_si_002.xlsx
Genes (10): B4GALT2 BECN1 CADM1 CDKN3 CYP19A1 GSR MAD2L1 NLK NR2E3 SLC6A3

Column: ci4005354_si_002.xlsx-Table_S1-Unnamed_50
Caption: ci4005354_si_002.xlsx
Genes (10): BAIAP2 CAPN3 CEBPG CYP2C8 DEPP1 HADH MAF NUAK2 OPRK1 SLC6A4

Column: ci4005354_si_002.xlsx-Table_S1-Unnamed_51
Caption: ci4005354_si_002.xlsx
Genes (10): BAMBI CCL2 CEBPZ CYP3A5 HMGCR MAPKAP1 OPRM1 PHKG1 STK33 SYNE3

Column: ci4005354_si_002.xlsx-Table_S1-Unnamed_52
Caption: ci4005354_si_002.xlsx
Genes (10): BAG6 CETN3 CFLAR CYP4B1 HAPSTR1 HSD17B2 MDM2 PHKG2 PHOSPHO1 TACR1

Column: ci4005354_si_002.xlsx-Table_S1-Unnamed_53
Caption: ci4005354_si_002.xlsx
Genes (10): BBS2 C8A CFLAR CTSS DDB2 HSD17B4 MSH2 PIM1 PTGER2 TACR2

Column: ci4005354_si_002.xlsx-Table_S1-Unnamed_54
Caption: ci4005354_si_002.xlsx
Genes (10): BCAP29 C8B DDIT4 DHRS3 FOXN3 ITGA6 MYB PIM3 RGS4 TBXAS1

Column: ci4005354_si_002.xlsx-Table_S1-Unnamed_55
Caption: ci4005354_si_002.xlsx
Genes (10): BCAS2 CKS2 DDX18 ECHS1 LAMA4 MYBL2 PIP4K2C STK33 TCIM TP53

Column: ci4005354_si_002.xlsx-Table_S1-Unnamed_56
Caption: ci4005354_si_002.xlsx
Genes (9): BCAS4 CA11 DDX50 EHHADH LGALS4 MYC PRKD1 TAAR1 UBE2N

Column: ci4005354_si_002.xlsx-Table_S1-Unnamed_57
Caption: ci4005354_si_002.xlsx
Genes (10): BCHE CA9 CLPTM1L DUT ERCC2 LOXL2 NFIB RIPK2 THPO UGT1A4

Column: ci4005354_si_002.xlsx-Table_S1-Unnamed_58
Caption: ci4005354_si_002.xlsx
Genes (9): BCLAF1 CACNA1D COX6C EDEM2 ERCC3 MAEA NR4A1 RPS6KA4 TRPA1

Column: ci4005354_si_002.xlsx-Table_S1-Unnamed_59
Caption: ci4005354_si_002.xlsx
Genes (9): BTG2 COX7B EIF3C ERCC5 MUC5AC OAS2 SBK1 VDR ZNG1A

Column: ci4005354_si_002.xlsx-Table_S1-Unnamed_60
Caption: ci4005354_si_002.xlsx
Genes (8): BUB1 CCL16 COX7B2 EIF4EBP1 ERCC8 PANK1 PCCA SIK2

Column: ci4005354_si_002.xlsx-Table_S1-Unnamed_61
Caption: ci4005354_si_002.xlsx
Genes (8): ADGRE1 CD14 CRAT ESRRA PCCB PHLDA3 SLK TMEM263

Column: ci4005354_si_002.xlsx-Table_S1-Unnamed_62
Caption: ci4005354_si_002.xlsx
Genes (8): ADGRE3 CD9 CSK FAS PECAM1 PLOD2 SLC35D4 SRC

Column: ci4005354_si_002.xlsx-Table_S1-Unnamed_63
Caption: ci4005354_si_002.xlsx
Genes (8): ADISSP CDC34 CXADR FADS1 GPR4 PIGF PPP1R2 STK10

Column: ci4005354_si_002.xlsx-Table_S1-Unnamed_64
Caption: ci4005354_si_002.xlsx
Genes (8): CDC42 CXCR3 FCER1G GTSE1 PIK3CA PTTG1 SLX9 STK17A

Column: ci4005354_si_002.xlsx-Table_S1-Unnamed_65
Caption: ci4005354_si_002.xlsx
Genes (8): C2orf76 CDC42BPA CYB5A FOXK2 HADH PTEN RAD54B STK17B

Column: ci4005354_si_002.xlsx-Table_S1-Unnamed_66
Caption: ci4005354_si_002.xlsx
Genes (8): CDK2AP1 CYCS FUCA1 HDAC5 HMCES RARRES2 RBBP4 STK36

Column: ci4005354_si_002.xlsx-Table_S1-Unnamed_67
Caption: ci4005354_si_002.xlsx
Genes (8): CDKN1B DAB2 FAM241A GALC JAK2 RELA RPL37 TNIK

Column: ci4005354_si_002.xlsx-Table_S1-Unnamed_68
Caption: ci4005354_si_002.xlsx
Genes (8): C4orf33 CEBPB DAD1 GAS7 LYPLAL1 RPS27L SKP2 TXK

Column: ci4005354_si_002.xlsx-Table_S1-Unnamed_69
Caption: ci4005354_si_002.xlsx
Genes (8): CELF2 DCPH1 DGKZ GCLC MBD2 RRM2 SLC27A2 ULK3

Column: ci4005354_si_002.xlsx-Table_S1-Unnamed_70
Caption: ci4005354_si_002.xlsx
Genes (7): CELSR2 DUSP4 GNL3 MEF2A MPLKIP RRM2B TNC

Column: ci4005354_si_002.xlsx-Table_S1-Unnamed_71
Caption: ci4005354_si_002.xlsx
Genes (7): BRAT1 CES1 E2F7 HSD17B4 MEF2B S100A10 TNFAIP6

Column: ci4005354_si_002.xlsx-Table_S1-Unnamed_72
Caption: ci4005354_si_002.xlsx
Genes (7): CLIP1 ECI1 FAM220A HSPA13 MEF2D SAT1 TSPAN1

Column: ci4005354_si_002.xlsx-Table_S1-Unnamed_73
Caption: ci4005354_si_002.xlsx
Genes (7): CABLES1 CNNM4 ECI2 HSPA9 MLYCD SERTAD1 UGT1A10

Column: ci4005354_si_002.xlsx-Table_S1-Unnamed_74
Caption: ci4005354_si_002.xlsx
Genes (7): CADM1 COL15A1 EDF1 ID2 MPG SFN UGT8

Column: ci4005354_si_002.xlsx-Table_S1-Unnamed_75
Caption: ci4005354_si_002.xlsx
Genes (7): CAMK2N1 COL3A1 EGFR IGF1R MSH2 SMURF1 VCAM1

Column: ci4005354_si_002.xlsx-Table_S1-Unnamed_76
Caption: ci4005354_si_002.xlsx
Genes (7): CAPZA1 COPB2 CXCL8 FASTK NRF1 SOCS1 VWF

Column: ci4005354_si_002.xlsx-Table_S1-Unnamed_77
Caption: ci4005354_si_002.xlsx
Genes (6): CAST COX6C FDPS IMPDH2 PIDD1 STAT3

Column: ci4005354_si_002.xlsx-Table_S1-Unnamed_78
Caption: ci4005354_si_002.xlsx
Genes (6): CBLB COX7C FDX1 ITGAM PIK3R3 TGFB1

Column: ci4005354_si_002.xlsx-Table_S1-Unnamed_79
Caption: ci4005354_si_002.xlsx
Genes (6): CBR1 CPT1A FOSL2 ITGB2 PPARA TGFBR3

Column: ci4005354_si_002.xlsx-Table_S1-Unnamed_80
Caption: ci4005354_si_002.xlsx
Genes (6): CBR3 CSDE1 FOXO1 ITGB3BP PPARGC1A TK1

Column: ci4005354_si_002.xlsx-Table_S1-Unnamed_81
Caption: ci4005354_si_002.xlsx
Genes (6): CEP83 CTNNA1 FZR1 LARS1 PPP3CC TNFAIP3

Column: ci4005354_si_002.xlsx-Table_S1-Unnamed_82
Caption: ci4005354_si_002.xlsx
Genes (6): CCDC59 CUL1 G6PD LDHA PURA TNFRSF11B

Column: ci4005354_si_002.xlsx-Table_S1-Unnamed_83
Caption: ci4005354_si_002.xlsx
Genes (6): CCNH CUL2 GGH LRP8 RAD17 TP53I3

Column: ci4005354_si_002.xlsx-Table_S1-Unnamed_84
Caption: ci4005354_si_002.xlsx
Genes (6): CD82 CYP3A5 GNA12 MAD2L1 RAD23A TP53INP1

Column: ci4005354_si_002.xlsx-Table_S1-Unnamed_85
Caption: ci4005354_si_002.xlsx
Genes (6): CDK2 CYP4F3 GNAI1 MAPKAPK2 RAD50 UBE2C

Column: ci4005354_si_002.xlsx-Table_S1-Unnamed_86
Caption: ci4005354_si_002.xlsx
Genes (5): CDK2AP1 GNG11 MCM2 RAD9A UBE2T

Column: ci4005354_si_002.xlsx-Table_S1-Unnamed_87
Caption: ci4005354_si_002.xlsx
Genes (5): CDK7 DAG1 GNPAT MCM4 RPRM

Column: ci4005354_si_002.xlsx-Table_S1-Unnamed_88
Caption: ci4005354_si_002.xlsx
Genes (5): CDKN1A DDAH1 GPR176 MCM6 SLC27A1

Column: ci4005354_si_002.xlsx-Table_S1-Unnamed_89
Caption: ci4005354_si_002.xlsx
Genes (5): CDKN2B DDR1 GPHRB SAXO6 SLC27A3

Column: ci4005354_si_002.xlsx-Table_S1-Unnamed_90
Caption: ci4005354_si_002.xlsx
Genes (5): DEK GSR HDHD5 MPO SLC27A4

Column: ci4005354_si_002.xlsx-Table_S1-Unnamed_91
Caption: ci4005354_si_002.xlsx
Genes (5): CENPK DENND4B GTF3C2 MS4A3 STAT3

Column: ci4005354_si_002.xlsx-Table_S1-Unnamed_92
Caption: ci4005354_si_002.xlsx
Genes (5): ACOT11 CHORDC1 DIO1 GUCA1C MT1X

Column: ci4005354_si_002.xlsx-Table_S1-Unnamed_94
Caption: ci4005354_si_002.xlsx
Genes (5): CITED4 DNAJB1 HSD17B1 MYC TP53

Column: ci4005354_si_002.xlsx-Table_S1-Unnamed_95
Caption: ci4005354_si_002.xlsx
Genes (5): CMTM4 DNAJB6 HSD17B4 MYD88 UNG

Column: ci4005354_si_002.xlsx-Table_S1-Unnamed_96
Caption: ci4005354_si_002.xlsx
Genes (5): CMTM7 DNAJB9 ID4 NCF2 VEGFA

Column: ci4005354_si_002.xlsx-Table_S1-Unnamed_97
Caption: ci4005354_si_002.xlsx
Genes (5): COG5 DNMT3A IFNGR1 NCK2 XPC

Column: ci4005354_si_002.xlsx-Table_S1-Unnamed_98
Caption: ci4005354_si_002.xlsx
Genes (5): COMMD2 DUSP2 LOX SNU13 XRCC1

Column: ci4005354_si_002.xlsx-Table_S1-Unnamed_99
Caption: ci4005354_si_002.xlsx
Genes (5): COPS8 E2F3 LOXL2 NOLC1 XRCC2

Column: ci4005354_si_002.xlsx-TableS5-gene_sysmbol
Caption: ci4005354_si_002.xlsx
Genes (1406): AACS AAK1 AASDHPPT ABCA5 ABCB1 ABCB4 ABCC5 ABCC6 ABCD2 ABCD3 ABCG1 ABHD17B ABHD5 ABL1 ACAA2 ACAD10 ACADL ACADSB ACADVL ACAT2 ACOT1 ACOT11 ACOX1 ACOX2 ACSL3 ACSL5 ACSL6 ACTB ACTC1 ACTN1 ACTR1A ACYP1 ADAM10 ADCY2 ADCYAP1R1 ADGRE1 ADGRE3 ADH1A ADH1B ADH1C ADH5 ADIRF ADISSP ADK ADORA1 ADORA2A ADORA3 ADPRS ADRA1D ADRA2A ADRA2B ADRB1 ADRB2 ADRB3 AFF3 AGPAT2 AGPAT3 AGT AGTR1 AHNAK2 AHR AK1 AKAP11 AKR1C1 AKR1C2 AKT1 AKT2 ALCAM ALDH1A1 ALDH3A2 ALDH5A1 ALDH6A1 ALDH7A1 ALG5 ALOX15 ALOX5 AMDHD2 ANAPC10 ANAPC5 ANGPT1 ANGPTL4 ANK3 ANKRD13C ANKRD22 ANLN ANP32E ANXA7 AP1S2 APAF1 APC APEX1 APLNR APOC1 APP APPL1 AQP5 AR AREG ARG1 ARHGDIA ARHGEF1 ARHGEF2 ARID3A ARL4A ARL4D ARMCX1 ARPC1B ARPC2 ARPP19 ASAP3 ASPH ASPM ASPN ATAD5 ATF3 ATF7IP ATM ATP2B4 ATP5F1C ATP5MC3 ATP5MG ATP5PB ATP5PF ATP6V0B ATP6V0E1 ATP6V1F ATP8B1 ATR ATRX ATXN1 ATXN2 AURKA AUTS2 AVEN AVPI1 AXL AZI2 B4GALT2 BAG6 BAIAP2 BAK1 BAMBI BAX BAZ2B BBC3 BBS2 BCAP29 BCAS2 BCAS4 BCAT2 BCHE BCKDHA BCL11A BCL2 BCL2L1 BCL6 BCLAF1 BDKRB2 BDNF BECN1 BIN1 BIRC3 BLK BLM BNIP3 BOK BOP1 BRAT1 BRCA1 BSG BTBD3 BTF3 BTG2 BUB1 BUB1B BUB3 C2orf76 C4orf33 C8A C8B CA11 CA13 CA14 CA2 CA4 CA5A CA7 CA9 CABLES1 CACNA1D CADM1 CAMK2B CAMK2G CAMK2N1 CAPN1 CAPN3 CAPZA1 CASK CASP1 CASP10 CASP3 CASP4 CASP6 CASP7 CASP8 CASP9 CAST CAVIN1 CBFB CBLB CBR1 CBR3 CBX1 CCDC59 CCL16 CCL2 CCNA1 CCNA2 CCNB1 CCNB2 CCND1 CCNE1 CCNG1 CCNG2 CCNH CCR2 CCR4 CCR5 CCR6 CD14 CD36 CD82 CD9 CDC20 CDC23 CDC25A CDC25B CDC34 CDC37 CDC42 CDC42BPA CDC45 CDC7 CDCA5 CDCA8 CDK16 CDK2 CDK2AP1 CDK4 CDK7 CDKN1A CDKN1B CDKN2B CDKN2C CDKN3 CDS1 CEBPA CEBPB CEBPG CEBPZ CELF2 CELSR2 CENPK CEP83 CES1 CETN3 CFLAR CFTR CGREF1 CHAF1A CHEK1 CHEK2 CHORDC1 CHP1 CHRM1 CIAO2A CIB1 CIDEA CIT CITED4 CKS2 CLDN7 CLIP1 CLPTM1L CMA1 CMKLR2 CMTM4 CMTM7 CNNM4 COG5 COL15A1 COL16A1 COL3A1 COMMD2 COPB2 COPS8 COTL1 COX15 COX6C COX7B COX7B2 COX7C COXFA4 CPSF1 CPT1A CPT1B CPT1C CPT2 CRABP1 CRAT CRIPTO CROT CRY1 CSDE1 CSF1 CSK CSNK1D CSNK1E CSTF2 CTDSPL CTNNA1 CTRB1 CTSB CTSG CTSH CTSL CTSO CTSS CTTN CUL1 CUL2 CUL5 CXADR CXCL8 CXCR2 CXCR3 CXCR6 CYB5A CYC1 CYCS CYP19A1 CYP1A2 CYP1B1 CYP2B6 CYP2C19 CYP2C8 CYP2C9 CYP2D6 CYP2J2 CYP3A4 CYP3A5 CYP4B1 CYP4F3 DAB2 DAD1 DAG1 DAPK3 DCAF13 DCLK3 DCP2 DCPH1 DDAH1 DDB2 DDIT4 DDR1 DDX17 DDX18 DDX50 DEK DENND4B DEPDC1 DEPP1 DEPTOR DERA DGAT1 DGKZ DHCR24 DHFR DHRS3 DHX9 DIABLO DIO1 DISP1 DKK1 DLD DMPK DNAJB1 DNAJB14 DNAJB6 DNAJB9 DNAJC12 DNAJC19 DNASE1L1 DNMT3A DPY19L1 DRD1 DRD2 DRD3 DRD4 DSTN DTYMK DUSP1 DUSP10 DUSP19 DUSP2 DUSP4 DUSP8 DUT E2F3 E2F7 EBI3 EBNA1BP2 EBP ECD ECH1 ECHS1 ECI1 ECI2 EDARADD EDEM2 EDF1 EDN1 EEIG1 EGFR EGR1 EHHADH EHMT2 EID1 EID2B EIF1AY EIF3C EIF3M EIF4EBP1 EIF4G3 EIF5A ELANE ELOA ELOC ELOVL1 ENDOD1 ENDOG EPAS1 EPHA1 EPHA3 EPHA5 EPHA6 EPHA8 EPHB1 EPHB4 EPHB6 EPS8 ERBB2 ERBB3 ERBB4 ERCC2 ERCC3 ERCC5 ERCC8 EREG ERG28 ERGIC2 ESCO1 ESD ESR1 ESR2 ESRRA ESRRB ESRRG EWSR1 EXO1 EXOSC8 EXTL1 F12 F2 FAAH FABP1 FABP4 FABP7 FADD FADS1 FAF1 FAM107B FAM174B FAM220A FAM241A FANCC FARP1 FARSA FAS FASTK FBP2 FBXL3 FBXL6 FBXO4 FBXO5 FCER1G FCGBP FCGRT FDFT1 FDPS FDX1 FDXR FGA FGB FGF13 FGR FHL2 FHL3 FKBP14 FKBP2 FKBP3 FKBP5 FLT3 FNDC3A FOSL2 FOXC1 FOXK2 FOXN3 FOXO1 FRK FUCA1 FYN FZR1 G3BP1 G6PC1 G6PD GABARAPL1 GABARAPL2 GADD45B GAK GALC GALK1 GALR3 GAPDH GAS7 GASK1B GBE1 GBF1 GCLC GDI2 GET1 GFER GGH GGT1 GGTLC2 GHR GIGYF1 GINS2 GLO1 GLRX GLRX2 GLS GLT8D1 GLUD1 GMDS GMNN GNA12 GNAI1 GNB1 GNG11 GNL3 GNPAT GOLIM4 GPBP1 GPBP1L1 GPHRB GPI GPR176 GPR4 GPRC5C GRB14 GSE1 GSR GSTA1 GSTM3 GTF2A1 GTF2H1 GTF3C2 GTSE1 GUCA1C GULP1 H2AC6 HADH HAL HAMP HAPSTR1 HBB HCK HDAC1 HDAC2 HDAC4 HDAC5 HDGF HDHD5 HELLS HERC4 HGFAC HIF1A HIGD1A HIPK2 HIPK4 HK2 HLA-A HLA-DMA HMCES HMGB1 HMGCR HMOX1 HNF4A HNRNPA1 HNRNPA2B1 HNRNPH3 HNRNPL HPGD HRAS HRH2 HSD17B1 HSD17B10 HSD17B2 HSD17B4 HSF1 HSP90AA1 HSP90AB1 HSP90B1 HSPA13 HSPA1A HSPA1B HSPA9 HSPB8 HTR1B HTR2A HTR2B HTR2C HTR6 ID1 ID2 ID3 ID4 IDH3A IDS IER3IP1 IFI6 IFNGR1 IGF1R IGFBP7 IL18R1 IL1R1 IL23A IL6 IMPA2 IMPDH1 IMPDH2 INPP4B INTS13 IRAK1 IRAK3 IRAK4 IRF2BP2 IRS2 ISG15 ISG20 ISOC1 ITGA6 ITGAM ITGAV ITGB2 ITGB3BP ITM2C ITPA JAK2 JMJD1C JUN JUNB KAT2A KAT2B KAT8 KCNH2 KCNQ1 KCNQ2 KDELR2 KDM4A KDM5A KHNYN KIF11 KIF2A KIF5B KLF13 KLF4 KLF9 KLHL13 KRCC1 KRT80 LACTB LAMA4 LAMB1 LAMP2 LAMTOR3 LARS1 LCK LDAF1 LDHA LGALS4 LHX6 LIN7B LMAN2 LMNB1 LMO4 LOC102724197 LOX LOXL2 LPAR1 LRBA LRP8 LRPAP1 LRRFIP1 LSM1 LSM3 LSM4 LTBP3 LTK LYN LYPLAL1 MACROH2A1 MAD2L1 MAEA MAF MAFB MANEA MAOA MAOB MAP2K4 MAP2K5 MAP2K6 MAP3K1 MAP3K2 MAP3K3 MAP3K7 MAP3K8 MAP6D1 MAPK1 MAPK10 MAPK3 MAPK4 MAPK7 MAPK9 MAPKAP1 MAPKAPK2 MAPT MARCHF3 MAZ MB MBD2 MBOAT1 MBP MC3R MC4R MC5R MCL1 MCM2 MCM4 MCM5 MCM6 MDM2 MED1 MED6 MEF2A MEF2B MEF2C MEF2D METTL21A MGAM MICU2 MINK1 MITF MKNK1 MKNK2 MKX MLLT3 MLPH MLXIPL MLYCD MMP11 MN1 MON2 MORF4L1 MPG MPHOSPH6 MPHOSPH8 MPLKIP MPO MPV17 MRGPRX1 MRPL3 MRPL30 MRPL33 MRPS18B MRPS33 MS4A3 MSH2 MST1 MT1A MT1F MT1X MT2A MTF2 MTIF2 MTOR MTSS1 MUC5AC MX1 MYB MYBL2 MYC MYD88 MYF6 MYL12A MYLK2 MYO1C NAIP NAP1L1 NCF2 NCK2 NCOA4 NDP NDST1 NDUFA1 NDUFA2 NDUFA5 NDUFA7 NDUFAB1 NDUFAF1 NDUFB1 NDUFB5 NDUFB6 NDUFB8 NDUFS1 NEK6 NFE2L2 NFIB NFKB1 NFKBIA NFYB NIBAN2 NLK NLRP1 NOD2 NOLC1 NOP58 NPAT NPC2 NPIPA1 NPM1 NPSR1 NPY1R NR0B1 NR1H2 NR1H3 NR1H4 NR1I2 NR1I3 NR2C1 NR2E3 NR2F6 NR3C1 NR3C2 NR4A1 NR4A2 NR5A1 NR5A2 NR6A1 NRF1 NRP2 NSA2 NSD2 NT5C2 NT5C3A NT5E NUAK2 NUCB2 NUCKS1 NUDCD2 NXN OAS2 OAT OAZ1 OAZ2 ODC1 OGDH OGFRL1 OPRD1 OPRK1 OPRM1 OSBPL8 OSTC OVGP1 OXCT1 PABPC1 PACSIN3 PAFAH1B1 PAFAH1B3 PAICS PAK4 PANK1 PAQR4 PATZ1 PBK PBRM1 PBX1 PCCA PCCB PCDH7 PCK1 PCMT1 PCMTD1 PCNA PCSK9 PDCD10 PDCD5 PDCL PDE3B PDE4C PDGFC PDHA1 PDK4 PDLIM5 PDS5B PECAM1 PEDS1 PFDN5 PFKL PGR PHF14 PHF19 PHKB PHKG1 PHKG2 PHLDA3 PHOSPHO1 PIDD1 PIGF PIGV PIK3R1 PIK3R3 PIK3R4 PIM1 PIM3 PIP4K2C PIP5K1C PITPNC1 PKM PKN1 PLAGL1 PLCE1 PLD1 PLD2 PLEK PLEKHF1 PLG PLIN2 PLK2 PLK4 PLOD2 PLPBP PLS3 PLXDC2 PNN POLA2 POLG POLK POLR2F POLR2K PPARA PPARD PPARGC1A PPCS PPFIBP2 PPID PPIG PPP1CA PPP1CB PPP1R2 PPP2CA PPP2R5C PPP3CA PPP3CC PPP6R3 PQBP1 PRDX2 PREP PREPL PRIM1 PRKACA PRKACB PRKAR2A PRKCD PRKD1 PRKDC PRPF18 PSMA1 PSMA3 PSMA4 PSMA5 PSMB9 PSMC2 PSMC6 PSMD12 PSTPIP2 PTBP1 PTEN PTGER2 PTGER3 PTGER4 PTGES PTGES3 PTGFRN PTGS1 PTMA PTMS PTPN13 PTS PTTG1 PURA PYCR1 PYGO2 QKI QPRT RAB18 RAB29 RAB2A RAB32 RAB6A RAC1 RACGAP1 RAD17 RAD23A RAD50 RAD51 RAD54B RAD9A RALBP1 RAMP1 RANGAP1 RAPGEF4 RARA RARB RARRES2 RASL11B RBBP4 RBX1 RCN2 RDX RECQL RECQL4 RELA REST RETREG1 RFC5 RFX5 RGS12 RGS4 RHOA RHOB RHOD RIPK2 RNF13 RNF141 RORA RORB RORC ROS1 RP2 RPGR RPL21 RPL26L1 RPL36 RPL37 RPL9 RPRM RPS25 RPS27A RPS27L RPS6 RPS6KA4 RRAD RRM2 RRM2B RTKN RUNX2 RWDD1 RXRA RXRB RXRG S100A10 S100P SAA4 SACM1L SAP18 SAP30 SAR1B SASH1 SAT1 SAXO6 SBF1 SBK1 SC5D SCNN1A SCP2 SDAD1 SDC1 SDHC SDHD SEC62 SEL1L SELENOF SELENOK SELENOT SEMA3E SEPHS1 SERINC1 SERINC3 SERPINB5 SERPINB6 SERPINE1 SERTAD1 SET SFN SGCB SGK1 SHROOM4 SIAH2 SIGMAR1 SIK2 SIN3A SIRT1 SIX5 SKP1 SLC12A9 SLC16A6 SLC1A2 SLC22A5 SLC23A2 SLC25A10 SLC25A16 SLC25A20 SLC25A3 SLC25A4 SLC26A6 SLC27A1 SLC27A2 SLC27A3 SLC27A4 SLC2A5 SLC35A5 SLC35D4 SLC35F2 SLC39A8 SLC3A2 SLC40A1 SLC4A7 SLC5A7 SLC6A2 SLC6A3 SLC6A4 SLC7A5 SLC9A1 SLK SLX9 SMAD3 SMARCA1 SMARCA5 SMARCB1 SMARCC1 SMARCC2 SMPDL3A SMPX SMURF1 SNAP23 SNAP29 SNAPC2 SNCA SNF8 SNRPA SNRPD1 SNRPE SNU13 SNX6 SOCS1 SOD1 SOS1 SOX13 SP3 SPARC SPHK1 SPIN4 SPOP SPRY1 SPTBN2 SQSTM1 SRC SREBF2 SREK1 SRM SRPK1 SRPRB SRSF2 SS18 SSBP1 STAT1 STAT2 STAT3 STAU1 STC2 STIP1 STK10 STK17A STK17B STK33 STK36 STK39 STRBP STS SUCLG1 SULF1 SUMO1 SURF1 SUSD6 SYNE3 TAAR1 TAB2 TACC1 TACR1 TACR2 TAF1B TAF7 TATDN1 TBC1D16 TBC1D9 TBCCD1 TBL1X TBL2 TBL3 TBXAS1 TCEAL1 TCF4 TCF7L2 TCIM TCIRG1 TCP1 TDP1 TFDP1 TFG TGFB1 TGFB1I1 TGFBR3 THOC3 THPO THRA THRAP3 THRSP TIA1 TIMELESS TK1 TLR4 TM9SF1 TM9SF2 TM9SF3 TMEM120A TMEM164 TMEM17 TMEM263 TMEM64 TMEM97 TMSB10 TMSB4X TMT1A TMTC3 TNC TNF TNFAIP2 TNFAIP3 TNFAIP6 TNFRSF11B TNFRSF12A TNFRSF1A TNFSF10 TNIK TNK2 TNS1 TNS3 TOB1 TOB2 TOLLIP TOP1 TOP2A TOX TP53 TP53I3 TP53INP1 TPM4 TPRKB TPT1 TRAF3IP2 TRIB3 TRIM9 TRIP10 TRIT1 TRMT10C TRPA1 TSC22D1 TSKU TSNAX TSPAN1 TTLL12 TUBA1A TUBD1 TUFT1 TWIST1 TXK TXN TXNL1 TXNRD1 TXNRD2 TYMP TYMS TYROBP UBE2B UBE2C UBE2D4 UBE2N UBE2S UBE2T UBQLN1 UCP3 UEVLD UGP2 UGT1A10 UGT1A4 UGT1A9 UGT2B4 UGT8 ULK1 ULK3 UNG UPP1 UQCRB USP1 USP14 USP16 USP21 USP9X UTP3 VAMP4 VASP VBP1 VCAM1 VDAC3 VDR VEGFA VEGFB VWF WBP2 WDHD1 WDR12 WDR74 WEE1 WIPI1 XIAP XPC XRCC1 XRCC2 XRCC6 YARS1 YBX1 YBX3 YEATS4 YES1 YME1L1 YPEL5 YTHDF2 YWHAG YWHAH ZBTB22 ZBTB45 ZC3H7A ZDHHC17 ZEB2 ZFP36L1 ZFPL1 ZMAT5 ZNF146 ZNF217 ZNF22 ZNF226 ZNF322 ZNF398 ZNF43 ZNF473 ZNF613 ZNF680 ZNF823 ZNF83 ZNF91 ZNG1A ZNRD2 ZPR1 ZSCAN31
